Gene lists read by software from the paper's tables and supplementary files (Rummagene). Names were converted to human gene symbols, whatever the organism studied; row order is not kept.

Genes (8): EIF4G1 NR4A2 DNAJC13 CHCHD2 HTRA2 SNCA GIGYF2 LRRK2
Column: MGG3-8-e1449.nxml--Gene; MGG3-8-e1449-s001.docx-1-gene
Caption: the candidate variants have been reported previously, although their pathogenicity is unknown; and 16.7% (**3**)  Gene‐based analysis for rare non‐synonymous variantspatients/191LRRK2CHCHD2DNAJC13EIF4G1GIGYF2HTRA2NR4A2SNCAAll genes

Genes (12): LRRK2 NR4A2 VPS35 SNCA TMEM230 HTRA2 EIF4G1 UCHL1 RIC3 DNAJC13 GIGYF2 CHCHD2
Column: MGG3-8-e1449-s001.docx-0-Supplementary_table_1_Twelve_AD-PD_genes_on_the_customized_panel_assessed_for_analytical_validity
Caption: splicing sites, and flanking intronic sequences of 12 selected genes (as shown in Table **S1**)  Table S1‐S2  Click here for additional data file

Paper: PMC7549569
